Paper: PMC12482395
Gene lists read by software from the paper's tables and supplementary files (Rummagene). Names were converted to human gene symbols, whatever the organism studied; row order is not kept.

Column: 12882_2025_Article_4444.nxml-Table_1-Unnamed_0
Genes (5): ACTA2, CNN1, GATA3, PDGFRA, PDGFRB

Column: 12882_2025_4444_MOESM1_ESM.docx-0-Supplementary_table_1_Human_mesangial_cells_markers_from_recent_literature
Genes (139): A2M, ACTA2, ADAMTS6, ADCY3, ADGRB3, ADGRF5, ADIRF, ADRA1A, AGTR1, ANGPT2, ANO1, ANO3, ATP10A, BGN, C7, CACNA1C, CALD1, CCN4, CD34, COL12A1, COL21A1, COL25A1, COXFA4L2, CPED1, CSPG4, DAAM2, DAPK2, DGKG, DLC1, DNAJB1, EBF1, EDIL3, EDNRA, ELN, EMCN, ENG, EPAS1, EPB41L2, ERG, ETS1, FBXL7, FHL5, FILIP1, FN1, FOSB, FRZB, GAS2, GATA3, GJA5, GRID2, HEYL, HPSE2, HS3ST3A1, HSPA1A, HSPA1B, IGFBP5, IL18R1, IL1RAPL1, INPP4B, IRAG1, ITGA11, ITGA7, ITGA8, ITGB1, JPH2, KALRN, KCNAB1, KCNB1, KCNE4, KCNQ5, LAMA2, LDB3, LHFPL6, LMOD1, LTBP1, LZTS1, MCAM, MCF2, MDGA2, MEF2C, MEIS1, MEIS2, MFGE8, MGP, MICAL2, MSRB3, MYH11, MYL9, MYOCD, MYOM1, NOTCH3, NRGN, NTRK3, PALLD, PCDH9, PDE3A, PDGFRA, PDGFRB, PDZRN4, PHTF2, PIEZO2, PIP5K1B, POSTN, PRKCA, PRKG1, PRR16, PTN, RAPGEF4, RAPGEF5, RBMS3, RGS5, ROBO1, S1PR3, SAMD3, SEPTIN4, SLC7A2, SLCO3A1, SLIT3, SPARC, SPARCL1, SPOCK1, SYNE1, SYNPO2, TAGLN, TBX3, TCF4, THY1, TIMP3, TINAGL1, TMEM131L, TMTC1, TNS1, TPM2, TRPC4, TXNIP, UNC5C, VIM, WFDC1, ZEB2
